Paper: PMC3751058
Gene lists read by software from the paper's tables and supplementary files (Rummagene). Names were converted to human gene symbols, whatever the organism studied; row order is not kept.

Column: 1423-0127-20-53.nxml--Surface_marker
Caption: FGF-2 treatment for 6 days resulted in significant reductions in CD105 (endoglin) expression (Table **3**)  Effect of the four culture conditions on ADSC surface markersCD13CD14CD29CD34CD44CD45CD73CD90CD105B2MHLA-DR
Genes (9): THY1, NT5E, B2M, PTPRC, CD44, CD14, ANPEP, ITGB1, CD34
